Paper: PMC9853446
Gene lists read by software from the paper's tables and supplementary files (Rummagene). Names were converted to human gene symbols, whatever the organism studied; row order is not kept.

Column: Table_1.xlsx-Table_S1-Table_S1_The_43_NK_cell_signature_genes_and_a_summary_of_the_results_leading_to_their_inclusion_during_curation_18
Caption: Click here for additional data file
Genes (39): KIR2DS4, NCAM1, HAVCR2, TXK, CLIC3, KLRC1, CARMIL3, ENPP5, KIR2DL3, PTGDR, NMUR1, GNLY, SH2D1B, LGALS9B, LIM2, S1PR5, KIR2DL1, SLCO4C1, KIR3DL1, NCR1, DRAXIN, LINGO2, XCL1, ADGRG1, GZMB, KLRC2, TKTL1, SPTSSB, KRT86, KLRF1, MYOM2, CX3CR1, ARK2C, PRSS57, FGFBP2, WIPF3, GRIK4, MLC1, KIR3DL2

Column: Table_1.xlsx-Table_S2-Table_S2_Differentially_upregulated_genes_in_NK-High_versus_NK-Low_groups_in_both_TCGA-COAD_and_GSE39582_data_19
Caption: Click here for additional data file
Genes (47): GZMK, CST7, GNLY, BST2, C1QA, ITGB2, CXCL9, FCER1G, HLA-DMA, CLIC3, CRIP1, C1QC, GZMA, PLAAT4, ISG15, CXCL11, TNNT1, IL4I1, IDO1, LCK, PRF1, NKG7, ICAM1, SLAMF8, PSMB9, TAP1, CD8A, LY6E, APOE, APOL1, CXCL10, CCL4, GZMH, CCL5, GBP5, HLA-DMB, CD74, IFI6, HLA-DPA1, C1QB, CCL18, CXCL13, GZMB, CCL8, CD52, MX1, GBP4

Column: Table_1.xlsx-Table_S3-Table_S3_Differentially_downregulated_genes_in_NK-High_versus_NK-Low_groups_in_both_TCGA-COAD_and_GSE39582_data20
Caption: Click here for additional data file
Genes (45): DACH1, SPINK1, PRUNE2, SOSTDC1, OLFM4, PROM1, LRRC19, VAV3, SLC26A2, PTPRO, REPS2, ISX, PCK1, LEFTY1, SAMD13, ACE2, IL33, VIP, NOSTRIN, PLCB4, GUCY2C, CIBAR1, LRRC31, A1CF, SATB2, MYRIP, MUC12, MEP1A, STX19, FABP1, CXCL14, SLC26A3, CHP2, GPR15LG, KRT20, CPE, SYTL2, PBX1, OGN, SKIC3, RUBCNL, PCSK1, RNF128, GPR160, SLC35D3
